Paper: PMC12606914
Gene lists read by software from the paper's tables and supplementary files (Rummagene). Names were converted to human gene symbols, whatever the organism studied; row order is not kept.

Column: 13036_2025_Article_572.nxml-Table_1-Genes
Genes (12): METTL14 WTAP METTL3 YTHDF2 ALKBH3 YTHDF3 FTO ALKBH5 METTL16 ATG2A YTHDF1 ATG14

Column: 13036_2025_Article_572.nxml-Table_2-Antibody
Genes (13): CDK6 FTO METTL3 TSG101 CD81 ATG14 YTHDF1 MAP1LC3B ATG2A NLRP3 CDK2 GSDMD CD63
